Paper: PMC5278190
Source: Rummagene, which extracts columns of genes from supplementary tables. Genes are given as human symbols even where the study used another organism, and not in the table's order.

Column: BMRI2017-7653101.nxml--Gene
Caption: the PPI network was calculated, and the results of some nodes are shown in **Table 2**  The statistical results of the connectivity degrees of the PPI networkCDC42MMP9CD44CAV1THBS1CAMK2BCAMK2ACOL1A2FN1COL4A2COL3A1
Genes (11): CAMK2A, CAMK2B, CAV1, CD44, CDC42, COL1A2, COL3A1, COL4A2, FN1, MMP9, THBS1
